Paper: PMC8033167
Source: Rummagene, which extracts columns of genes from supplementary tables. Genes are given as human symbols even where the study used another organism, and not in the table's order.

Column: fimmu-12-624024.nxml--Gene
Caption: genes in PHA-activated PBMCs, as representative of genes potentially related to immunosuppressive function ( **Table 2**)  Short list of target genes modulated in PBMCs after coculture with premiR-155 overexpressing MSCs or PHA activationBACH1ZNF652INFGR1LPAR6IRAK3CEBPBTSHZ3MAFBEDN1SPI1
Genes (9): BCORL1 CEBPB HNRNPA3 MAFB NFATC2IP RUNX2 SPI1 STX16 TP53INP1

Column: fimmu-12-624024.nxml--Gene_1
Genes (9): BACH1 CEBPB EDN1 IRAK3 LPAR6 MAFB SPI1 TSHZ3 ZNF652

Column: Table_5.docx-0-Gene
Caption: PBMCs after coculture with premiR-155 overexpressing MSCs, the top modulated ones being up-regulated ( **Supplementary Table 5**)  Click here for additional data file
Genes (36): AAK1 ARID2 ASTN2 BCORL1 CARD11 CEBPB CSNK1G2 EDN1 ETS1 HIVEP2 HNRNPA3 IKBKE ILF3 INPP5D IRAK3 JADE1 JARID2 KRAS MAFB MECP2 MEF2A NFATC2IP PELI1 RIPK1 RREB1 RUNX2 SKI SMAD1 SMAD5 SPI1 STX16 TLE4 TP53INP1 TSHZ3 ZMYM2 ZNF652

Column: Table_5.docx-0-Gene_1
Caption: PBMCs after coculture with premiR-155 overexpressing MSCs, the top modulated ones being up-regulated ( **Supplementary Table 5**)  Click here for additional data file
Genes (36): AAK1 AICDA APC ASTN2 BCORL1 CARD11 DHX40 ELOC ETS1 FADD G3BP2 ILF3 JADE1 JARID2 KAT2A KRAS LDOC1 MATR3 MLH1 MSH2 MSH6 MTREX MYB NDFIP1 NFATC2IP PELI1 RUNX2 SEPTIN11 SMAD1 SMAD2 SOCS1 TOMM20 TP53INP1 USP14 ZMYM2 ZNF236

Column: Table_5.docx-0-Gene_2
Caption: PBMCs after coculture with premiR-155 overexpressing MSCs, the top modulated ones being up-regulated ( **Supplementary Table 5**)  Click here for additional data file
Genes (34): AICDA APC BACH1 CHD9 DET1 DHX40 ELOC FADD FOXO3 G3BP2 H3-3A KAT2A LDOC1 LPAR6 MATR3 MLH1 MSH2 MSH6 MTREX MYB NDFIP1 PAM RAP1B RHOA SEPTIN11 SMAD2 SOCS1 TAB2 TM6SF1 TOMM20 TTL UQCR11 USP14 ZNF236

Column: Table_5.docx-0-Gene_3
Caption: PBMCs after coculture with premiR-155 overexpressing MSCs, the top modulated ones being up-regulated ( **Supplementary Table 5**)  Click here for additional data file
Genes (34): ARID2 BACH1 CEBPB CHD9 CSNK1G2 DET1 EDN1 FOXO3 H3-3A HIVEP2 HNRNPA3 IKBKE INPP5D IRAK3 LPAR6 MAFB MECP2 MEF2A PAM RAP1B RHOA RIPK1 RREB1 SKI SMAD5 SPI1 STX16 TAB2 TLE4 TM6SF1 TSHZ3 TTL UQCR11 ZNF652
